Gene lists read by software from the paper's tables and supplementary files (Rummagene). Names were converted to human gene symbols, whatever the organism studied; row order is not kept.

Genes (5): SACM1L, GOLGA2, GORASP1, RINT1, ARHGAP4
Column: fcell-07-00133.nxml--Protein
Caption: GC and causes mitotic defects, such as multipolar spindle formation, and consequent cytokinesis failure (**Table 1**)  Golgi located proteins involved in spindle formationSAC1RINT-1Tankyrase-1p115GM130GRASP65CLASP1-CLASP2Miki

Paper: PMC6664238
